Paper: PMC9104702
Gene lists read by software from the paper's tables and supplementary files (Rummagene). Names were converted to human gene symbols, whatever the organism studied; row order is not kept.

Column: supp_gr.275965.121_Supplemental_Table_S18.xlsx-All_GWAS_Catalog_Overlaps-GENE
Caption: Supplemental Material
Genes (30): DNAJC12 CYP17A1 IGFBP2 CITED1 PLEKHG6 ANXA8 ANLN HSD11B1 PTN GAS6 SEPHS1 TMEM86A STC2 MYL12A ADRA2A LAMB3 SLC11A1 HLA-DMB SYTL2 ATP1B1 PXYLP1 CXCL9 TUFT1 MFSD2A TAPT1 SLC2A3 ACSL3 IER3 CTNS TMED3

Column: supp_gr.275965.121_Supplemental_Table_S6.xlsx-LIVER_T_XYM-TF
Caption: Supplemental Material
Genes (117): FOXA2 RAD51 NR1D1 CRX PTF1A RARA PDX1 RAD21 CUX2 PAX5 USF1 CRY2 NKX2-1 EBF1 DMRT1 POU3F1 PER1 ELF5 ISL1 CEBPA NFIL3 GATA1 PRDM9 LHX2 BATF3 IRF4 ONECUT1 HOXC9 SMC1A PPARG PCGF2 STAG1 HSF2 PAX7 TCF4 CEBPD SPI1 HLF SMARCC2 RCOR1 CDX2 XBP1 AHR HNF4G NKX3-1 OTX2 ESRRA POLR2B ZFPM1 STAG2 STAT6 GATA6 CLOCK HDAC3 ZIC1 AR HNF4A BMAL1 GATA3 BCL6 PCGF6 HOXA9 MAFG ONECUT2 TRIM33 SUZ12 IRF1 PER2 ZC3H11A FOXA3 STAT5B EZH2 LYL1 H3-3B TAL1 ZNF384 BAZ1B BMI1 NR1D2 SRC NR3C1 MTF2 EOMES NFIB BHLHA15 LHX3 H1-0 TCF7L1 THRB ASCL1 RORA JARID2 CTCF MEF2C CBX5 NCOR1 PPARA SMC3 CBX7 GMNN DMC1 MAFK NR1H2 HNF1B FOXA1 GATA2 NCOR2 CRY1 CEBPB IRF8 FOXG1 RXRA STAT5A PROX1 RORC LDB1 LMO2

Column: supp_gr.275965.121_Supplemental_Table_S6.xlsx-LIVER_T_XXM-TF
Caption: Supplemental Material
Genes (114): RORC SOX2 CRY2 FOXL2 NR3C1 NR1D2 CREBBP CDX2 STAG1 AR HOXA13 RAD21 RCOR1 RORA NR5A1 USF1 DMC1 GMNN HDAC3 BMAL1 BHLHA15 TEC DLX5 PROX1 JMJD6 SMC1A PER2 POU3F1 NCOR1 ZKSCAN1 PPARG PRDM16 GRHL2 CTCF BHLHE40 H3-3B STAT5A STAT5B ASH2L SMARCA5 HNF4A NFIL3 MAFF PPARA RARA ONECUT2 FOXA3 PDX1 NR5A2 XBP1 SP7 GATA6 NR1H2 ONECUT1 PTF1A STAG2 SPI1 RXRA CEBPB TRIM28 CEBPA LDB1 FOXA2 GATA1 HNF1B MED1 ESR1 TOP2B BAZ1B CLOCK ESR2 VDR NKX3-1 MTOR H1-0 TCF4 NFIB FOXA1 ISL1 MAFG OTX2 GATA2 ELF5 THRB SRC IRF1 NR1D1 POLR2B TRIM63 HNF4G CUX2 BCL6 ZC3H11A HOXA9 NANOG EBF2 RAD51 TAL1 PER1 POU5F1 PAX7 CRY1 MAFK ZFPM1 LHX2 ZNF384 DMRT1 NKX2-1 NCOR2 RXRG NFE2 IRF8 SMC3 AHR

Column: supp_gr.275965.121_Supplemental_Table_S6.xlsx-LIVER_T_XXF-TF
Caption: Supplemental Material
Genes (117): MAF NR1H3 FOSL2 STAT1 THRA MEIS1 NKX3-1 GRIP1 CEBPB CEBPA HDAC3 STAT6 NFIL3 STAT5B ONECUT2 BCL6 JUNB SRC GRHL2 BMAL1 PPARA NR5A2 HNF4G HLF EBF1 BATF FOXL2 VDR PROX1 NR5A1 ESRRB RORA USF1 OTX2 H3-3B MAFF DMC1 FOXA1 FOXA3 TRIM33 ESR2 NFATC1 RAD51 CRTC2 THRB BAZ1B EP300 ZIC1 PTF1A ESRRA BATF3 TCF4 NR1D1 TEAD2 SMARCC1 IRF1 RELA RXRG CRY1 CTCF TFE3 NKX2-1 SMC1A ATF3 RAD21 PER2 PER1 CEBPE NR1H2 AHR H1-0 ESR1 CEBPD MAFG SMC3 NR1D2 PAX7 IRF8 RARA STAG2 HNF1B NCOR2 HOXA13 IRF3 ELF5 CUX2 LHX2 JUND FOXA2 DMRT1 RXRA EBF2 IRF4 NFIB NR3C1 GMNN CDX2 PDX1 HNF4A MAFB MED1 SIX2 SPI1 CREBBP PPARG TP63 STAT5A AR CRY2 GATA6 XBP1 MBD2 NANOG RORC NFATC2 NCOR1 ONECUT1

Column: supp_gr.275965.121_Supplemental_Table_S6.xlsx-LIVER_T_XYF-TF
Caption: Supplemental Material
Genes (115): NFE2 TP63 GMNN PROX1 HNF4G ESR1 IRF1 JUND BMAL1 RAD21 H3-3B RAD51 PER1 GATA6 RORA TCF4 DDIT3 RARA FOXL2 SIX2 BAZ1B SMC3 SMARCC1 NR1H2 ONECUT2 LMO2 TAL1 SRC PER2 PAX7 NR6A1 PITX1 TRIM33 ISL1 NFIL3 PPARA ZC3H11A GATA1 CEBPD JUNB STAT5B CEBPB MAFF BHLHA15 FOXA2 XBP1 OTX2 PRDM16 ATF2 STAG1 CUX2 VDR DMRT1 ZFPM1 CRY1 GATA2 PTF1A SMC1A RXRA ONECUT1 DMC1 USF1 STAT5A FOXA1 NKX3-1 H1-0 NR1D1 GRHL2 MAFK RXRG ELF5 EBF2 ESR2 MEF2C MED1 PDX1 FOXA3 CEBPA NCOR1 ZNF384 TOP2B DLX5 NR1D2 HDAC3 HNF4A LHX2 NKX2-1 HNF1B RUNX2 BCL6 CREBBP AHR NR3C1 HOXA13 CRTC2 AR NFIB NANOG CEBPG PPARG LDB1 CRY2 IRF8 THRB NCOR2 NR5A2 CDX2 ZIC1 SOX2 JMJD6 STAG2 CTCF MAFG FOSL2 SPI1

Column: supp_gr.275965.121_Supplemental_Table_S17.xlsx-Adipose_B_CHR-GENE
Caption: Supplemental Material
Genes (5): HCCS DNAI1 PRR15L DDX3Y CITED1

Column: supp_gr.275965.121_Supplemental_Table_S17.xlsx-Adipose_E_CHR-GENE
Caption: Supplemental Material
Genes (13): PRR15L DDX3Y ERCC2 FERMT1 ELF5 MFSD2A RGS5 MXRA7 TLR7 DSP PKP1 HCCS SCNN1B

Column: supp_gr.275965.121_Supplemental_Table_S17.xlsx-Adipose_T_CHR-GENE
Caption: Supplemental Material
Genes (5): FERMT1 HCCS SEPHS1 WNT7B DDX3Y

Column: supp_gr.275965.121_Supplemental_Table_S7.xlsx-ING_E_XYM-TF
Caption: Supplemental Material
Genes (113): NFIB TEAD4 RXRG SRF RXRA SMARCB1 AR NR6A1 ETV5 ZACN NKX2-1 ETV4 HSF1 BCL6 TP63 TEAD2 STAT5A STAT6 STAG2 NCOR1 MAFG PROX1 IRF3 MED1 NCOR2 PPARGC1A GRIP1 DLX5 IRF2 PBX1 JUND NKX2-5 BHLHA15 NFIA GATA6 MAFB NR1H2 ESR1 MEIS1 IRF1 FOXL2 SMC3 MSX1 PPARA PRDM16 MAFF FOXO3 NACC1 RUNX2 CEBPB TOP2B CEBPA TBX3 SMARCC1 CTCF FOXF1 SIX2 SPI1 ASCL1 SMARCC2 HNF4A GMNN EBF2 TLX1 TFAP2A FOS FOXA1 H2AX PER1 PPARG JUNB VDR NR1D2 SMC1A THRA NR1H3 SP7 THRB ATF7 HDAC3 IRF8 DNMT3A TEAD1 EBF1 ATF2 JUN CEBPD FOSL2 YAP1 PER2 STAG1 ZC3H11A MYOD1 ATF3 NR3C1 ELF5 EP300 NR1D1 PTF1A RAD21 NKX3-1 CRY1 MYOG JMJD6 NFATC1 ESR2 CRY2 CEBPE RELA OLIG2 CREBBP CRTC2 DICER1

Column: supp_gr.275965.121_Supplemental_Table_S7.xlsx-ING_E_XXM-TF
Caption: Supplemental Material
Genes (106): AR CEBPA H2AX TOP2B HDAC3 CBX7 KMT2B STAT6 CEBPB NCOR2 KDM5A SOX9 GRIP1 ETV5 ETV4 SP7 NR1H2 ESR1 TFAP2A ELF4 ATF2 SMC1A BRD9 EP300 CRTC2 NR3C1 DLX5 MED1 JUN GPS2 SMARCB1 IRF3 TLX1 PPARA HDAC2 ELF5 KDM3A PRDM16 BCL6 MAFF JUNB VDR MSX1 CEBPE EPOP SPI1 NR1D1 STAT5A NFIB SRF ESR2 EZH2 H2AZ1 CEBPD NR6A1 TP63 RORA DICER1 SUZ12 HAND2 MEIS1 MAF JARID2 CEBPG SHOX2 CREBBP EBF2 NCOR1 ZACN ATF7 STAT1 FOSL2 RXRG RNF2 NFE2L2 CBX6 IRF8 SREBF1 JUND NR1H3 PPARG YAP1 NFIA MTF2 TEAD1 IRF1 RXRA SMARCA4 ATF3 NELFB TAF10 FOXP1 IRF2 MAFB RELA RUNX2 RYBP HRAS FOS FOXF1 SMARCC1 PCGF6 KLF15 PCGF2 NR1D2 PHIP

Column: supp_gr.275965.121_Supplemental_Table_S7.xlsx-ING_E_XXF-TF
Caption: Supplemental Material
Genes (88): JARID2 KLF15 OSR1 E2F1 POLR2B KDM4A SIN3A KDM2B CXXC1 DICER1 MTF2 KDM4C ARID4B NELFB PRDM1 RUNX2 MAPK8 CEBPB CEBPA PHF6 NR1D1 RELA H2AZ1 HNRNPU PCGF2 PPARG HDAC2 KDM5A FOXA2 SETD1A CRY2 CBX7 PPARA ARID1A CREB1 SIRT6 PBRM1 VDR IRF1 CLOCK TAF12 SPIN1 KMT2D KDM6A MEN1 IRF2 PRDM16 HES1 WDR5 PHF8 RYBP SRC KDM5C NUCKS1 EPOP ESR2 XBP1 ZBTB2 RBBP5 BTAF1 HELLS HNF4A RORA EZH2 NCOA2 KDM5B SUZ12 HDAC3 GRHL3 RXRG STAT1 CREBBP SMARCB1 SAP130 FEZF2 TAF3 ESR1 AR RNF2 STAT2 GTF2B SINHCAF ELF4 KMT2C HRAS NR3C1 NCAPH2 BMAL1

Column: supp_gr.275965.121_Supplemental_Table_S7.xlsx-ING_E_XYF-TF
Caption: Supplemental Material
Genes (110): PCGF6 SMC1A UTF1 SMARCA4 ATOH1 SUZ12 CEBPB EED PPARGC1A EPOP LHX2 TBX5 STAG2 STAG1 EBF2 CBX7 SPI1 MECP2 ELF5 FOXA2 SREBF1 ELK1 DPPA2 MYOD1 TFAP2C NCAPH2 STAT5A ZFAT JMJD6 SIX4 GMNN EBF1 TET1 DMC1 MBD1 SMC3 HAND2 CTCF NFIB CTCFL THRA KDM4A RUNX2 HEXIM1 PPARG BHLHA15 NR4A1 H2AZ1 ESR2 RNF2 TP63 RAD21 ESR1 KDM4C GRHL3 HOXB5 HNF4A GATA4 AEBP2 NUP153 MYOG AR NFIA GATA2 ZACN MBD2 NKX2-1 DNMT3A BMI1 TCF4 RFX6 ASCL1 NKX2-5 NR3C1 SIRT1 PBRM1 MTF2 PTF1A BCL6 SIX2 PCGF2 HNF1B IRF8 FOXA1 SMARCC2 PRDM15 PHIP GATA6 MSX1 RBFOX2 HNF4G PHF19 EZH2 CBX2 RYBP CEBPA KMT2D RBPJL KDM2B JARID2 ESRRA SOX9 CBX6 NKX3-1 FOXF1 KDM2A TFAP2A POLR3D TBX3 GRHL2

Column: supp_gr.275965.121_Supplemental_Table_S5.xlsx-p-value-Gene_ID; supp_gr.275965.121_Supplemental_Table_S5.xlsx-FDR-GTEx_Gene_ID
Caption: Supplemental Material
Genes (404): PTPN5 GLMN GYG2 COL4A5 L2HGDH GEMIN8 AASS IL3RA SPACA9 SLC29A2 PIWIL2 DNAH9 MCTP2 ABCC9 UBA1 SPESP1 RGS11 CLIC2 GLIPR2 ASAH1 PPP1R1B RIMS4 FAXDC2 AURKC PRPS2 B4GALNT4 B3GLCT ABCC8 NR2F2 MCCC1 TAC1 B4GALNT1 ATP6V1B1 SACK1G GSC GPR173 SORCS1 FASN NARF NPY2R NDRG4 ACTN2 COL4A6 UBE2R2 ALDH1L1 PDZRN4 KCNK2 PCSK1 SYAP1 THAP8 HS3ST3A1 CPAMD8 NALCN SH3GLB1 SIAH2 NCALD PRR4 CMPK1 PAX1 SAT1 CUZD1 MMP17 PTK7 SLC25A42 ATP1A2 MICAL2 ANKFN1 BCAN ASMTL IGSF10 FZD9 GOLGA7B THRB MACF1 SLC38A3 SAA2 PPP1CB LSAMP ADA KBTBD12 CA5B EIF2S3B CNKSR2 PRDX2 ASMT CCN5 FAM13A ERRFI1 PDE8B CTF1 CD44 EPHB2 TAT TMSB4X SLC25A6 ZNF19 CES4A ISM1 TXLNG IP6K3 TXNRD2 RPS4X MTLN CAB39L ACSS3 ALG13 GLRB LAMB3 MTOR RAI2 TDRP SLC45A1 IGFBP3 F8 DDX43 RXFP2 GTPBP6 PLCXD1 ELL2 REEP6 TFCP2L1 NRCAM PROCR MAP3K7CL PPP1R1A DHRSX SLC16A2 DIO2 PROK1 KCNJ8 ARHGEF2 ANGPTL7 KCTD18 F7 PRR18 GDF5 C16orf89 ZFX POLR3C IGLON5 GREB1L MTMR4 MMP3 ARHGAP26 GYPE TRDN HPD NLGN4X PTPN20 PLEKHA6 PSMB1 STUM NETO1 OTC PRR5 CYP46A1 HIF3A AMER2 PLAG1 RSPO1 CHN1 APOLD1 GAMT PAK1 ANO6 KCNQ3 TTPAL LAYN TRIM45 PRELP ZBED1 BCAS4 HCFC1 PERP SAA1 CCNO ERCC6L SLC41A2 CEBPG MAMLD1 GPD1L SPSB1 CHST3 ITGB5 ALDH1L2 TCEANC MAT2A COBL EIF2D ARSD KDM6A TDRD12 PLA2G2A SERPINF2 ANGPT4 GLRX S1PR2 ATP9A SMC1A BPIFB4 RAB9A ZBTB42 SACK1H AKAP17A CDKN2A ACAT1 KCNIP3 EIF2S3 MRPL12 PAX8 PEMT SARDH ZNF23 TGFBI PNMA6A SALL1 QDPR SERPINA3 CCDC8 ATF4 CNNM1 GUCY1A2 ACADL PAQR3 PNPLA3 TLCD4 MAP7 SLC7A10 STEAP1 FZD2 GPAT2 SRD5A2 OOEP POLN LIN7A PKIG ANKRD30A STIM1 SAA4 CDK16 ANKEF1 IRX1 NXPH4 SNTB1 HOXA13 WWP2 MAP7D2 TNFRSF19 XG VAX2 GALNT2 NSMAF TOM1L1 GPC1 HOXC4 CADM3 EDEM2 DNAH2 ASPN OFD1 TFF2 C3 NLRP2 UBXN2A TRIM35 AK4 CNOT8 CTPS2 TNFSF12 RILPL1 SPINK2 RWDD2B TSGA10 ALPK2 PWWP3B HSD11B1 TMEM218 TLE1 SPATA18 GDAP1 CHST4 CIDEC PUDP PTPN13 TSPAN8 DLD UBAC2 ZBTB44 SGCZ RAB11FIP2 FAM50A FAM153A NOX5 P2RY8 AK1 USP9X C3orf70 DDX3X PNPLA4 CORIN FAM24B THBS2 PRDM8 LRRC31 PLPP1 BCL6 PHGDH NANOS1 PPP2R3B DMRTA1 ACTR10 TGM5 FADS1 STAC SERINC2 GEMIN5 NAA10 AK8 RBBP7 RNASEH2A PCDH10 LRRC3B NKAPL HIBADH TCF21 GLDN STK38 SENP2 SLITRK4 DLX6 DMTN LOXL1 CYP19A1 LTBP4 TRIM67 FAM171A2 MMP27 ASPG CADPS MALRD1 ZNF518B LAMB1 LMO4 TEX26 GDF6 RUBCNL ADD2 RNF115 NMUR1 GLB1L PSMA3 SHOX AFF2 DCAF12L2 IFT172 PDPN STS PREP FAM228A CES1 KDM5C ZBED3 ORC3 CD38 MAP1B RORB RUNX1 PDHA1 GINS3 EGFL6 FAM135A PRKX BST1 ADAMTS10 HIPK2 SLC16A12 CHM ZRSR2 NEO1 ADRA1A CEP78 POU3F3 ADCY2 CCND2 MED7 WDR19 MOXD1 SUCLG1 SHC3 OSBPL1A NBN DIPK2B EIF1AX TRAPPC2 ISOC2 SKP2 MTHFD2 F5 PPIP5K1 ECPAS CD99 DPEP1 SCIN CLIC6

Column: supp_gr.275965.121_Supplemental_Table_S4.xlsx-p-value-HUGO_gene_id; supp_gr.275965.121_Supplemental_Table_S4.xlsx-FDR-HUGO_gene_id
Caption: Supplemental Material
Genes (418): RAB9A LGALS1 ACOT13 PZP DZIP1 ZNF544 NPC2 ENPP2 ACVR1 KCNAB2 UBFD1 PLG RBM25 CNNM1 EIF2S3 CDK5 SYCP2 ZNF776 FAM117B B3GNT5 MACROH2A2 NUDT12 MYL5 AXIN2 PITPNB PADI1 ALPK2 C3 UTP14C RASSF6 TGFA GCGR ZNF773 TTC28 P2RY8 PSMB1 UGT2B7 R3HDM4 NSG1 ZNF8 KCNK3 SYAP1 ZNF277 AURKAIP1 KDM6A PDLIM7 LRRC20 SND1 RIBC1 TNFRSF14 CD24 RPS4X KAZALD1 GTF2A1L THEM6 STX1A RAB40B PAX8 HES1 KHDRBS3 RASSF4 DYNC1LI2 FOXN4 KLHL29 ZBTB33 RAP2A GLRX2 TRAPPC2L ZMYM5 CYGB AKR1B1 TPSAB1 PRDX1 PFN2 PRRG2 RTL8A GLRX FGD1 PIN4 FN3K WDR1 SLC16A14 UPP1 ZNF274 IGF1 SLC25A12 RBM19 ZNF582 CPNE5 GFRA1 IL20RA CNNM2 ENTREP1 ARL10 ANKRD22 AURKC MLH3 ARHGAP44 PPP4R4 FBL STAT3 ZMYND15 SLC2A13 NET1 THBD ULBP2 PARG SPIRE2 ZNF211 ZNF75A HKDC1 VWCE CNTFR PIP4P2 VPS54 COX7B WFDC2 SSBP1 ZFX SMC1A MICALL2 FZD3 CD99 SLC46A3 SMO GYG2 EEFSEC FMC1 SUSD4 FBLN7 ASTN1 EPN1 ASMTL AOX1 ZNF391 BBS5 NLRP2 CNTN3 BLMH CXorf38 INPP5E TMEM243 EXOSC5 EIF4E3 PCNX4 PARP6 ZNF513 PCDH20 BCL7C CD109 LAYN CXCL16 TSLIG3A CYP1A2 NID1 PKDCC CDHR2 CDH15 EVC2 GLB1L TAFA5 ANP32E NME5 PCDHA13 PWWP3B TLN2 TRPV4 ROBO1 AGMAT EIF2S3B NMNAT3 ZNF419 USP9X EVC RAB29 NAA10 TSPAN13 MRC1 ACER1 LRATD1 OSCP1 ZNF135 EIF1AX PPFIA3 SRGAP1 ZNF449 ABCA13 TBL1X KGD4 FUNDC1 SLC41A1 SULF2 ITPKA SLC25A5 FIGN RPP25L UBA1 EFEMP2 SLC49A3 KDM5C PSEN2 NPEPL1 MFSD6 ILDR2 SMIM5 HMGA1 COPS8 FAM228A MICAL3 SPESP1 CLBA1 TREX1 LRP4 FAM24B COX5A PHYHD1 ARSD CUZD1 WDR13 PCDHGA7 ATP5MJ CEP57 ASCL1 SGCE SLC39A13 PHTF1 ZNF418 SERTM2 DDX3X NEU3 TMPRSS3 PIBF1 DDX43 FAM217B HSD17B12 HIC1 RNF212 SLC23A3 TMX4 GPR15 EHBP1L1 SIAE PEX10 HMOX2 WNK3 ZNF772 COL8A2 AP1S2 NDUFB4 ZNF549 ALDH6A1 EFCAB13 ENTPD7 MAP7D2 CCDC69 RAB3B ISM1 ANKRD65 VPS11 ACSL4 NSMAF TRPC4 FHL3 PLEK2 TP63 UGT2B15 CCDC158 NALCN SLC16A4 SYN1 C5AR2 CNPPD1 ADGRD1 DUSP4 ZBED3 SNX2 CRLF1 STAG3 CPE TM4SF5 PNPLA4 TSPAN8 ASRGL1 CLEC3B PEG10 IRF4 ABHD17C CSF2RA ANKRD39 PTPN20 S100A1 ACP6 PIGB GDAP1 ZNF606 NEBL CYP4X1 DGKH PRKX PNKP SCD TADA3 ZNF671 CMAS CRMP1 BBS1 TSLIG3C LTBP3 GJB1 CARD6 VIL1 AS3MT SEM1 HMGXB4 XG CCNO TENM3 TMEM187 TRAPPC2 STS CDH26 SUN1 SEPTIN6 ANKRD40 FCGR2B CD40 GATA4 IL3RA FAHD2B LRRC45 RANBP17 ADAMTS10 ETV1 PIR SRPK2 RPGRIP1L ZRSR2 FN1 ABCC1 KRTCAP2 LRP1 ADH4 FNDC1 ARPC5 RCBTB2 UTP4 COX5B PUDP SHF SLC16A12 GHRHR PCP4L1 TCEANC ALKBH2 KRABD1 DOCK8 MTLN PPFIA4 SLC5A12 C1QL1 HENMT1 CCNJ ZNF433 CPD RBBP9 PRXL2A PXMP4 GNA12 OPHN1 ARSL TXLNG KLHDC8B COL4A5 YIF1A DLK1 ATP6V1F SLC16A11 CFAP90 NIPAL2 MIMS2 PBX1 DEFB132 CUX2 NHEJ1 POF1B CCDC9B CYP3A7 AGPAT5 CHST9 COX7C REEP6 KATNIP NCAM2 OFD1 TEPSIN TCF7L1 MAST1 ABO CHCHD10 OOEP GEMIN8 MED14 CLN3 CIPC SLC39A12 COL5A2 STAM LSM2 CAMKMT ZNF256 STARD9 DELE1 APRT NKAPL CDK16 ANO3 PSMB7 BCO2
